Paper: PMC8371653
Gene lists read by software from the paper's tables and supplementary files (Rummagene). Names were converted to human gene symbols, whatever the organism studied; row order is not kept.

Column: SCI2021-6647651.nxml--Gene
Caption: normalization control. The sequences of mRNA primers used in this study are listed in **Table 1**  mRNA primer sequences used in this studyGAPDHRUNX2OCNCOL-1OPNSCXCOL-3TN-CIL-6IL-1β
Genes (7): IL1B, SCX, IL6, BGLAP, RUNX2, GAPDH, SPP1
